Gene lists read by software from the paper's tables and supplementary files (Rummagene). Names were converted to human gene symbols, whatever the organism studied; row order is not kept.

Genes (9): CPEB1 EIF2B5 FANCA FOXL2 FSHR MEIOB NR5A1 POLG TP63
Column: v1.xml-Table_2-Gene_symbol

Paper: PMC13714545
